Paper: PMC9822106 (part 125 of 178)
Source: Rummagene, which extracts columns of genes from supplementary tables. Genes are given as human symbols even where the study used another organism, and not in the table's order.

Column: pcbi.1010761.s009.xlsx-Epi_GEMs-V5254
Genes (36): SLC18B1, KCNN4, S100A14, LGALS9B, ANGPTL2, H3C10, TCIM, FAM13B, CLDN5, ABCC10, PSCA, BORCS5, SBK1, ADAM12, SRD5A3, TUBB6, ATP1A3, TUBGCP5, CDC20, LTA, CST1, FLT1, HSDL1, LPCAT2, SLC25A20, CXCL16, MAN2A2, LTC4S, NBPF12, COX7A1, TENT5C, PLEKHB1, PFN2, PDK3, VWA5A, CPEB3

Column: pcbi.1010761.s009.xlsx-Epi_GEMs-V5255
Genes (38): USP32, ZNF699, BICC1, CCDC141, AKAP12, ICAM1, RAB31, STAT5A, ZNF510, BRPF3, AMPD3, KMT2D, NEIL1, PDE4D, RFLNB, ITGAM, ZBTB14, TMPRSS11E, TNNC1, ATF3, KLK5, PTGS1, SBK1, BCL2L14, RPAP1, ITK, TRIM58, ZYG11B, KRT17, FZD3, LTA4H, STAMBPL1, MAP3K12, VMO1, AP2B1, ZNF80, SGPP1, FBN1

Column: pcbi.1010761.s009.xlsx-Epi_GEMs-V5256
Genes (40): HSF4, VAMP4, C16orf54, COL1A1, ASPM, ZNF687, DOP1B, SIRT1, PLCL2, FRAT2, SYNE1, INPP4A, ACACB, SERPINF1, NBPF12, JADE1, ATF7IP2, MMP10, PRRT3, BRSK1, LRRC27, UACA, RIC3, SFXN3, ZNF624, SYNPO2, SRCAP, AHR, THBS4, ZNF570, CPAMD8, FBLN1, RAPGEF6, SMAD7, ZNF280B, IRF5, HEG1, SLC25A42, ATG9B, ZNF775

Column: pcbi.1010761.s009.xlsx-Epi_GEMs-V5257
Genes (38): LYSMD3, RFX3, SEMA3A, LRRC75A, VPS54, MAP3K8, FAM184B, ACKR3, REM2, CD101, IRF2BPL, POMC, CRCT1, TESPA1, ITGA4, ZSCAN26, CCDC146, CBX7, APOLD1, MAML3, TMEM143, SLC7A6, DEFB4A, VWA5A, IL13RA2, RUBCN, FEM1C, KIR2DL4, LGALS7, AKAP12, TGFBR3L, SLX4, GPR141, INPP5A, SELL, FBXO32, ADCK1, H4C8

Column: pcbi.1010761.s009.xlsx-Epi_GEMs-V5258
Genes (41): SMOC2, CKM, DOP1A, PARP16, NAGA, RUFY2, ABHD15, ARHGEF6, NDRG1, TUG1, STATH, BLM, UBE3D, ATG2A, SPON2, APOC1, NRL, ITPRIPL1, ZKSCAN8, SRPX, FYCO1, PCSK1N, PHLDA2, IRF5, SAMD9, HAS1, HAL, TNF, CXCL8, ID3, SLX4, SOCS7, CDC14A, SCN3B, ZSWIM4, EML3, SLFN13, DHFR2, SPINK6, GTPBP2, RINL

Column: pcbi.1010761.s009.xlsx-Epi_GEMs-V5259
Genes (39): PLXDC1, PGAP3, PIP4P2, SFRP1, PUM1, MGST2, SOWAHD, AMN1, TTC12, PRMT7, ZNF813, ST8SIA1, CPQ, WDR6, MRPS24, NFAM1, NAAA, MZB1, ITPRIPL1, ZNF816, ZNF304, MAGEH1, NCAM1, BLTP3A, FBRSL1, ID1, TYW1B, SLC4A8, CSF3R, AP3S2, PTGIR, DHX58, TNFSF15, ZSCAN18, FOXP4, S100A16, ADAMDEC1, PLAT, TMEM273

Column: pcbi.1010761.s009.xlsx-Epi_GEMs-V5260
Genes (42): MMP17, AMZ1, FEM1C, KIR2DL1, SP140, HYCC1, LTC4S, PACSIN1, PPIAL4G, KLHL26, AP3M2, SEMA4F, ZNF510, CCDC191, LGALS7, XPO4, ZNF287, C5orf22, PITPNM2, IL11RA, MGLL, GZMA, TNC, USP18, CLSTN3, CD200R1, FAM117B, BTG1, SGF29, G0S2, CCSAP, PM20D2, XCL1, HSP90AA1, PFN2, CAPS, GAB3, RDH13, HAGHL, ASAP1, TAL1, INO80B

Column: pcbi.1010761.s009.xlsx-Epi_GEMs-V5261
Genes (39): FIZ1, NTS, SGTB, CCL21, HMG20A, COXFA4L3, PLAC8, SMC1A, PLPP3, P2RX7, SHLD1, ZNF865, TREM1, CA11, NDOR1, EDRF1, ASPHD2, WBP2NL, EPHB6, PLEKHH2, C19orf47, P2RY11, AKAP5, PER1, COL1A2, TSC22D1, NHERF2, TMOD2, C1S, TAS2R14, ZMAT1, RFNG, CLEC4D, IL10, ZHX3, ZNF692, KRT80, EIF3C, ARRDC2

Column: pcbi.1010761.s009.xlsx-Epi_GEMs-V5262
Genes (40): HIPK2, CCDC18, HVCN1, SOBP, KLRC4, MAP3K14, IL1A, GATA2, LGALS3, PABIR3, CD34, MATN2, WDR27, SMIM5, STRADB, ADM5, DERL3, BCLAF3, RAB33B, PCBP3, AXL, CD33, TNNT3, TDRD9, PPP1R3F, FGFR1, TBP, FOXP3, ZNF527, POLG2, NICN1, SORD, EGR2, SLC45A3, ZBTB40, ZNF319, SOCS5, SLC49A3, ITGAM, RGL4

Column: pcbi.1010761.s009.xlsx-Epi_GEMs-V5263
Genes (40): LOXL2, RNASEK, SULT1A1, SLC25A35, FAAP100, GATA3, HOMER1, NHERF2, PPP1R3F, FBXO41, SLC24A1, TNNT3, RAD9A, ZNF383, NCALD, ZNF467, RBL1, JAM2, PLAC9, PAGE2, TMEM91, NOMO3, IRS2, BLVRB, MAP1A, CFD, ACAP3, CEACAM5, BRPF3, PARP16, DCN, ZBED2, ENPEP, PGM2L1, TMEM164, FOXN2, LMNB1, PLIN2, PCSK1N, SMKR1

Column: pcbi.1010761.s009.xlsx-Epi_GEMs-V5264
Genes (44): ZNF592, SPRR2B, DIO2, PKIG, ITGAE, LST1, GNAQ, PRIMPOL, NPW, H1-3, CENPF, IGFBP3, DEFB1, ARRDC5, OLR1, TSPAN4, NKG7, HMOX1, SETD1A, GOLGA8B, CTSW, KLK10, ARK2C, PLXDC2, DERL3, ZNF316, SLC2A13, PFN2, SRGAP3, FGF4, NBPF9, PRF1, ZNF222, HAL, CP, CARF, F13A1, TOX, PCSK1N, LRRC37A2, ID3, HFE, STC1, USP9Y

Column: pcbi.1010761.s009.xlsx-Epi_GEMs-V5265
Genes (40): PPP1R3F, TTC31, HACD1, RBM48, NLRP1, UBASH3A, CAPS, NRG1, ADM5, ETV3, ABCA1, ZNF429, STX1A, PCDH1, ANKRD36C, MUCL1, HSPBAP1, ZBTB39, ARL8B, ICOS, FN1, CFB, TSPAN4, ZNF80, CLEC4E, NRP2, CD69, BPIFB1, TRMT1, HSD11B1, DTX3, AHCYL2, FHOD1, SH3YL1, GTF2H2C, GJA4, CEBPA, CDA, STXBP5, SPRR1B

Column: pcbi.1010761.s009.xlsx-Epi_GEMs-V5266
Genes (39): MGST2, PACS1, CST7, GABPB2, ENPP2, IFI27, ABCA2, NPDC1, PRAM1, MB, MAGEH1, ZNG1E, DUSP2, PHKG2, ZNF222, RELT, RLN2, ZNF671, HTRA1, ARMC2, ICOSLG, PASK, FDCSP, G2E3, POU3F1, TRANK1, EPB41L3, AKAP7, APCDD1, ADAM28, PAK1, PPIAL4G, AKNA, PTPRS, CEACAM21, ARL8B, SWSAP1, MARCKS, GRAP

Column: pcbi.1010761.s009.xlsx-Epi_GEMs-V5267
Genes (40): IL32, TGFBR3, HHAT, TNFSF4, SPRR1B, CXCL11, GDF10, GSPT2, TUBA1C, PDE7B, PIGA, MLYCD, CORO1C, SARM1, ZSCAN26, STEAP4, CD2, TAS2R14, DEPDC5, PBX3, GPR171, PNPLA6, SYTL2, ZNF844, KLF4, MMP10, EREG, TUBB4B, KREMEN2, GPATCH1, STX11, MCM3, ZSWIM1, SMARCD3, DENND4A, PLCL2, RFNG, CRTAM, BAHD1, RPS3A

Column: pcbi.1010761.s009.xlsx-Epi_GEMs-V5268
Genes (40): UGCG, KLK5, MADD, H2AC8, DNASE1, ACTC1, PDGFRA, GJB6, NBPF19, PAQR8, FCHO1, SLC16A10, EDNRB, JUN, TMOD2, MSC, EBLN2, PLAGL1, PRR7, NPL, MCPH1, SYTL3, NOMO1, PPP2R2B, KLHL26, CCNYL1, ADCY7, KRT6C, PTGER4, IKZF3, CEBPB, TMCO6, PIK3C3, EMILIN1, TTC21A, PLXNA3, SERPINB13, ITGB2, HIC2, THEM4

Column: pcbi.1010761.s009.xlsx-Epi_GEMs-V5269
Genes (36): CHI3L2, SPOP, MATN2, CAPN12, STARD4, PDK3, ZNF571, THY1, PTGDS, TPRG1, GTF2H2C, COL5A2, LRRC25, DGAT2, ZNF75D, APOBEC3H, GJA1, CXCL5, CXCL14, EAF2, PTPN12, ETFBKMT, HMGB2, ZNF431, ATXN7, ITGA4, C6orf132, ZCCHC2, ASGR2, ZNF764, TMEM71, CBLB, ASCL2, HIGD1B, TPSB2, IFIT2

Column: pcbi.1010761.s009.xlsx-Epi_GEMs-V5270
Genes (43): FTH1, RASA3, STEAP4, SLAMF6, MAP1B, DFFB, NPDC1, CUL2, GFOD1, BBS9, SPTSSB, BCL3, TLR5, CD248, INO80B, SFXN3, CD83, GRB10, STAB1, CLIC3, P2RX7, MMP3, CLEC5A, NRP1, KDR, DHX57, RLN1, TSPYL2, WDFY4, USP21, CRYAB, TSLIG3C, IKZF2, PCOLCE2, ADAP1, USP38, HACE1, KCNK6, ZNF155, RUBCN, P2RY14, USP32, CXCL5

Column: pcbi.1010761.s009.xlsx-Epi_GEMs-V5271
Genes (43): BEST1, INAFM2, TRERF1, FAXDC2, PECAM1, ZNF280C, VWA1, IGSF6, ZNF16, NLK, IGF2R, DLEU7, ACKR4, MAN1A1, CCNK, CLEC4G, CBFA2T3, SETD2, C5AR1, IGF1, CALML3, NDST2, AURKB, HMGB2, CATSPER1, MRPL53, SAA2, STK36, CEBPD, ZNF566, KIF3A, KCNMB3, IL11, IL33R, ZNF74, ADGRE2, ITM2C, KIR3DL1, GPC3, SFRP2, MATN2, TRAPPC9, ADGRL4

Column: pcbi.1010761.s009.xlsx-Epi_GEMs-V5272
Genes (38): ZNF563, PRMT7, ETV3, GDF11, TTC16, TNFRSF13C, MSC, CXCL8, USF1, CCL18, SLCO4A1, TMEM116, MPV17L, PMS1, OASL, HSP90AA1, PLAU, GAS1, FAP, NLRX1, SLC5A3, GLE1, FOXO1, BCL2L14, EEF1G, H2AC6, CLCA2, CCNB2, POLR2J2, PHACTR1, CD24, ZNF587, DDX39B, TMEM154, FPR3, SLC51A, TBC1D24, MTMR11

Column: pcbi.1010761.s009.xlsx-Epi_GEMs-V5273
Genes (46): AARSD1, ZNF354B, PDPR, CAPN15, YJEFN3, HMGB2, RLN1, VIPR2, CEP120, BLNK, CHI3L1, SOX2, ZFP82, SECTM1, APBA2, RUNX2, CLEC11A, DNAAF9, OVOL1, ZNF687, EPG5, PRR12, RCBTB2, HERC1, CSF1, MAFB, TPCN1, KRT81, PCSK5, NBPF11, GPR183, FTL, CRADD, EPB42, CCDC146, HHEX, TMEM71, SATB1, TCIM, CPEB3, NABP1, LPCAT2, ZNF320, C12orf42, DUOX2, SPON2

Column: pcbi.1010761.s009.xlsx-Epi_GEMs-V5274
Genes (44): CLDN10, GSDMB, HSPB8, PRKCB, ORAI2, UPP1, COG1, ANKRD36, DIRAS3, KRT8, RBL1, AMTN, GPR84, PTCD3, SYTL3, TMEM204, REV3L, TNFRSF13C, ZNF701, EGLN3, CHIT1, CPPED1, TGFBR3, ZNF331, PSCA, KYNU, LGALS1, SLFN12L, ACP3, MACC1, MCRIP2, MB, CEMIP, MMP2, YPEL4, DERL3, FOXO1, OSBPL10, SERPINB8, ABI3BP, KCNK5, ICOS, BAHD1, USP20

Column: pcbi.1010761.s009.xlsx-Epi_GEMs-V5275
Genes (39): FPR2, GALNT7, SLC30A4, PIGR, DGKE, TP53INP2, SAA2, CD33, SLC25A20, PLEK, AQP9, PID1, RAPGEF3, RSAD1, GCHFR, FBXW8, PPP1R12C, DUSP10, LAIR1, RAB33A, ZNF738, SYNPO, AGTPBP1, TRIM41, SAMSN1, CTSO, NCOR2, ELAPOR1, ZEB2, ZNF467, INPP4A, SULT1C4, SLA2, FIZ1, SP140, JHY, PDLIM4, ATP7A, SFRP1

Column: pcbi.1010761.s009.xlsx-Epi_GEMs-V5276
Genes (42): PHC2, SERF1A, PDLIM4, KDM6B, NXPE3, TESC, ZBED2, TTYH3, PLEKHG2, GNL3L, REM2, PAXIP1, SMIM22, BST1, BCAS1, C11orf21, IRAK2, SHLD1, RPA4, ZNF587, NEK9, ZNF778, FADS3, ALS2, CES4A, KRT15, THEMIS, PLEKHN1, FOXK2, MAP1A, CPVL, HARBI1, DAPK1, VWF, LHPP, ZNF222, MAP3K14, ZNF527, ZSCAN26, FAP, CALD1, PABIR3

Column: pcbi.1010761.s009.xlsx-Epi_GEMs-V5277
Genes (38): GAB2, ODAPH, ZC2HC1C, MMP2, PPM1F, CST3, GPR160, ATG16L2, ST3GAL6, WDR37, PTAFR, STAT4, TMEM156, LY6G5C, HELLS, CD69, GNGT2, KLHL27, DIAPH2, ALDH3B1, PIEZO1, CES2, AQP9, PDPR, PRRX1, TC2N, MYL11, CPNE8, CCL22, CATSPERG, SLC18A2, NFKB1, MAPRE2, PATZ1, CD200R1, SIT1, ZNF611, NEIL2

Column: pcbi.1010761.s009.xlsx-Epi_GEMs-V5278
Genes (41): CD6, UHRF2, HIC2, RAPGEF6, ITPK1, GADD45B, FZD3, ZSCAN5A, TUBA1B, ZNF624, MAP1B, SOBP, MAP1A, LOXL2, TGFBRAP1, ZNF236, CCNB1, EREG, TLR5, ARK2C, HRH2, TIGD7, PPP2R2B, HOMER1, EVI5L, ANKMY1, C12orf42, SETD1A, TNFSF12, PSAP, PATL2, CYTH3, SERPINI1, GNB4, CCL19, CLIC3, TGM2, ZNF559, APOBEC3H, STX3, GZMA

Column: pcbi.1010761.s009.xlsx-Epi_GEMs-V5279
Genes (42): EDRF1, CWF19L1, SGIP1, CACNB1, LEAP2, ALDH3B1, C11orf21, GDF15, FAM167B, WNT10A, BNC2, EPHA4, CD248, IFIT2, FBXO31, CXCL14, ESR2, STRADA, TRAPPC10, TMEM170B, FCER2, ANKS3, PLPP3, MAN2B1, C1QTNF3, RDH5, TOGARAM2, CCR5, CYB5D1, LIG4, SLPI, ADGRF5, SLC51A, TIMD4, APOBR, SNAPC4, TFPI2, ARPIN, VILL, SF3A2, CREB5, ZBTB37

Column: pcbi.1010761.s009.xlsx-Epi_GEMs-V5280
Genes (41): HPSE, TFEB, CCL22, CLEC10A, ATXN7L2, PTN, DSG3, GUCY1A1, TACSTD2, BLVRB, SCG5, ZKSCAN2, RAB3D, TP53I11, FAM110D, CIPC, CHN1, RAB11FIP2, OSBPL7, RBM48, PRMT7, TXN, SYNE1, C2, CABLES2, MAP3K8, LACTB, ZSWIM9, INO80D, TACC3, ZNF773, DENND4B, SLC2A6, TUBA1A, PLEKHB1, DOP1B, FAM169A, ARPIN, ATF3, SCIMP, ZNF18

Column: pcbi.1010761.s009.xlsx-Epi_GEMs-V5281
Genes (39): LIN7A, ALOX5AP, TNFRSF1B, SERINC2, DFFB, LRRC69, RHOU, KRT7, SPON1, NSG1, DAPP1, AKR1C3, ZNF573, SGTB, ADAT2, FRAT1, GIMAP6, ALDH5A1, ACOT4, MARCKSL1, NEIL1, CYTL1, COL12A1, TRIM52, HEPHL1, SPRY1, RAB31, GDPGP1, MSLN, COG2, CEP85L, RENBP, EIF5AL1, ZNF169, PRCD, PFKFB4, PLAT, TEP1, BLTP2

Column: pcbi.1010761.s009.xlsx-Epi_GEMs-V5282
Genes (41): VPS13A, GMEB2, SIK3, CLCN6, PGAP6, FNDC3B, NPIPB4, CDK5R1, SPTSSB, MTMR10, GRAP2, RHOQ, PTMA, INSL3, PTGDR, TUBA1A, AREG, NELL2, MFAP2, MTMR11, COXFA4L3, FGD3, H1-3, DGAT2, ARHGAP24, LGALS1, FBXO31, HDAC10, TRMT2B, AGAP4, DENND4B, LAG3, KLRC1, ARL4A, TDO2, SYNE3, MVB12B, NDRG2, VIPR2, CPNE2, FCHSD1

Column: pcbi.1010761.s009.xlsx-Epi_GEMs-V5283
Genes (32): KLRD1, RECK, CD70, ZNF100, RAB29, ADGRE1, FGF7, PBX4, BCL2L14, SH2D1A, CPT1A, GAPDH, NUSAP1, CAPN15, SNX9, RFESD, LRP2BP, INPP4A, ST3GAL6, C1orf54, ZNF80, SLC25A30, CLEC7A, ZSCAN25, CLEC4A, RRAGD, ARHGEF2, HCAR3, ARHGAP19, CAPG, KCNQ1, PDGFA

Column: pcbi.1010761.s009.xlsx-Epi_GEMs-V5284
Genes (39): ADA, FBXO42, DENND1C, TPCN1, ABCD1, ATP2A3, DYNLT2, FCRL6, MOSPD2, LAIR1, CCL3, ARRDC2, RGS3, PDE6B, USP25, PKIG, FAXDC2, ADGRL4, PRH1, FAABTP, LYG2, RFX1, SVIL, RAMP3, ZNF527, TGFBR3, TBKBP1, ZNF821, UPK1B, FLT1, L1TD1, DBF4B, SDR42E2, NOTCH2, ZNF571, SETD6, PRSS23, MVB12B, CXCL2

Column: pcbi.1010761.s009.xlsx-Epi_GEMs-V5285
Genes (37): MESP1, SLC27A3, ASXL2, TFF3, SCN1B, CD200R1, AHNAK2, ACP3, DDX51, PBX3, IL6R, CD3G, NBPF19, BCL9L, FAM111A, DFFB, COXFA4L2, PYHIN1, PDK4, ZBTB22, ICA1L, ALDH5A1, GBP1, ZNF429, RASD1, MARF1, MAML3, IPCEF1, BTLA, ZFAT, TM7SF2, SMOX, STK32C, ITGA1, EPB41L3, RCAN2, FCHSD2

Column: pcbi.1010761.s009.xlsx-Epi_GEMs-V5286
Genes (41): LMBR1L, RDH5, STK32C, CCNA2, DMGDH, FBXO33, C5AR1, KCNE4, SULT1C4, SLC39A8, JAML, IL10, C1orf174, HES4, CD302, RAB3D, C11orf96, PELI2, LRG1, ARHGAP18, C16orf54, PODXL, MPP7, CA9, GLCCI1, KLK8, BCL11A, PKIB, IKZF3, GNG4, APH1B, NEIL2, L3MBTL4, NAA30, F2R, BEX4, BGN, ZCCHC10, LRRC2, TMEM106A, LGMN

Column: pcbi.1010761.s009.xlsx-Epi_GEMs-V5287
Genes (41): THSD1, IRF2BP2, SH2B3, LIM2, TFPI2, ZNF764, ITGA9, CAPRIN2, ACAA2, PIP5K1B, CEP85L, CD24, ARHGEF26, CSF1R, PLAGL1, ZNF571, SLC16A10, SPEF2, RNF157, AXL, INPP5A, SCIMP, FBXO41, LRRN3, PTP4A3, TYMP, ZNF8, KLF12, IL2, SOWAHD, CDKN2AIP, CACNA2D4, KIR2DL4, TBC1D4, ZNF445, KREMEN2, TMEM154, MFGE8, TNFSF12, PTPN22, GPX3

Column: pcbi.1010761.s009.xlsx-Epi_GEMs-V5288
Genes (40): SYT15, CNNM3, SLC9A6, THBS4, IRF4, MMP10, PUS10, ANKRD28, KCNA3, ATG2B, FBLN5, TRIM39, AHCYL2, ARID3B, STC2, VPREB3, SCAF8, PRH1, ZNF155, VPS13B, GALC, LIPE, SLFN12L, SLX4, CFD, LEF1, CD93, B4GALT1, MLYCD, TBX21, TAGLN, TACC3, MRC1, DOP1A, NNMT, FAM13A, CYSRT1, SEMA3B, RINL, COL5A1

Column: pcbi.1010761.s009.xlsx-Epi_GEMs-V5289
Genes (43): KLHDC1, ACSM3, STATH, CDA, GPR137B, RCOR1, KCTD21, LMTK3, ZNF701, KLF7, ADAP1, GBP3, ZNF605, ADA2, RARRES2, PHF2, PAGE2, BEX4, BRAF, RND3, CASD1, ZNF839, IGF1, KRT6C, TBC1D19, APH1B, CD36, LENG8, KANSL1, IL10RA, LUM, KLHL25, SLC39A9, CDK1, STK26, CACNA1A, TRIM59, MDC1, TNNC1, MYL5, SEMA3B, TLR1, HSH2D

Column: pcbi.1010761.s009.xlsx-Epi_GEMs-V5290
Genes (40): OVOL1, ABCG1, LRIG2, HERC6, TARBP1, TFEB, CKM, STAT2, STC2, PASK, TUBA1B, NCF1, CLU, ZFAT, LRRC27, TRIQK, YPEL4, GLE1, UBE2V1, SGTB, SENP3, CCR2, IL10RA, GDPGP1, PDZD4, LYNX1, SRCAP, LMTK1, DEPDC5, MCF2L2, UBASH3B, DENND5A, MYBL1, PRRT2, ZNF83, NEO1, ARMCX4, PPOX, ADPRH, MAPK8IP3

Column: pcbi.1010761.s009.xlsx-Epi_GEMs-V5291
Genes (39): APBB1, JADE2, BATF, IL18R1, MATN3, CLDN10, TFPI2, IQSEC1, SLC16A10, COL12A1, AKR1C3, CD79B, ITIH5, ZNF526, RGS3, DOP1A, CLMN, HOMER1, SZT2, MTMR11, FHOD1, SRCAP, SEPSECS, CCR7, PSCA, TTLL4, YY2, CRISPLD2, TGFBR3L, APBB3, DUSP10, ASNS, SHISA2, SEMA4A, DEFB4A, PGAP6, POC5, CXADR, ZC3H4

Column: pcbi.1010761.s009.xlsx-Epi_GEMs-V5292
Genes (41): SPSB2, COL19A1, CAVIN1, MAOB, ETV1, GOLGA8A, ANKRD52, IFITM10, TMEM158, NR4A2, NTNG2, CMTM2, ANKAR, SLC6A16, SDC4, TOR4A, PTGER2, DPF3, CEMIP, ZNF799, OLFML2A, SH2B1, ACAT1, RPAP1, CLIP4, MAGEH1, GPR68, ASPHD2, C19orf47, CD8B, ARHGAP24, CNTNAP3B, IL6R, PAGE2, LDLRAD4, ALDH5A1, GNG7, ZNF747, RHOBTB3, RALGAPB, DLC1

Column: pcbi.1010761.s009.xlsx-Epi_GEMs-V5293
Genes (35): DOCK11, RPS6KA4, MXRA5, ZNF43, PLEKHA2, TBKBP1, XPO6, TESPA1, TMEM255B, CENPW, SPRR2E, PROX1, FAM184A, ZGLP1, ZNF430, HTRA1, PIP, DEFB1, CAPRIN2, ST3GAL6, LYRM9, ADCY4, NBPF3, IFIT2, ULK2, CD160, IFI30, APOLD1, STAB1, DSTYK, ZXDA, CPM, FAM117B, EMILIN2, FST

Column: pcbi.1010761.s009.xlsx-Epi_GEMs-V5294
Genes (43): SPMIP8, SLCO4A1, UBN2, VNN1, TMEM86B, CALHM6, TM4SF18, ZNF77, PROB1, DENND4B, MPZL3, SMIM43, IL2RA, SDE2, GOLGA8A, TFF3, QSOX1, FAR2, GSPT2, DBF4B, TK2, CLCA4, SLF1, PPP1R3B, RCAN2, NOD2, ZNF419, ITGB2, RNASEL, CHI3L2, BAHD1, RALGPS2, RPAP1, ZNF398, ATR, POLL, FANCB, FGFR1, ZNF583, MIGA2, SIT1, SLC9B1, TFEC

Column: pcbi.1010761.s009.xlsx-Epi_GEMs-V5295
Genes (34): HOXB3, TAS2R4, SAA1, ZNF362, CD200R1, TGFBR3, PAQR3, PHTF1, MAP3K12, SELENOP, ZNF266, ST3GAL6, ZNF583, KIR2DL3, MS4A4A, HAGHL, ZBTB7B, ZNF169, CDCA7, CDKN3, CASP10, S100A9, SIRPB2, FSCN1, NPL, CBL, PUS10, PARD6B, RP2, SST, CYP2R1, NXPH4, ITGA9, CHN1

Column: pcbi.1010761.s009.xlsx-Epi_GEMs-V5296
Genes (39): HERC3, RNF138, CYB5R5, SLC25A44, ZNF527, ACTA1, HRH2, ARHGEF2, MATK, COG2, CRLF3, TET3, PCED1B, LAMA4, FCER1A, COL6A1, IFITM1, APH1B, S1PR5, CNN3, ARHGAP18, CCDC102B, C1QB, RGS9, PLXDC2, LRRC69, MAP7D3, ZCCHC2, GUCY1A1, JAK2, TCEANC2, CPNE8, KCNJ2, BIRC5, ZNF8, TNF, RALGAPB, FGFBP2, AURKB

Column: pcbi.1010761.s009.xlsx-Epi_GEMs-V5297
Genes (42): CRISPLD2, RNASEL, MX1, MAU2, EGR3, SYNJ1, TRIM52, FGD2, TMEM144, SLC27A2, BATF3, LDLRAD4, HOMER1, SESN2, ABL2, GPR141, ADPRH, HDIP1, HIPK3, ZNF567, MMAA, PDK4, TATDN2, ZNF563, FAM24B, CCDC3, PPM1K, CYP3A5, BEX3, MLC1, FMO4, CDH23, MATK, APH1B, AKAP12, CYSLTR2, GNAO1, KANK3, NFKBID, ITGA10, KIAA0586, CPEB3

Column: pcbi.1010761.s009.xlsx-Epi_GEMs-V5298
Genes (39): RNASE7, APOBEC3D, CCL3L3, COL19A1, KIF5C, SLC43A2, GCNT4, ZEB2, ZFYVE28, ALOX5AP, ICA1, TNF, TNFRSF11B, GPRC5A, LRRC26, LPAR5, STAMBPL1, BCL2A1, SCGB3A1, FMOD, SLC6A16, TMEM88, SLC7A6, TIGD1, DTHD1, UBAP1L, COL6A1, PHLPP2, JADE1, TUBGCP2, MPV17L, CPNE8, MYLK, SEPSECS, NCAM1, GRAP, CCDC88B, COL9A3, RPAP1

Column: pcbi.1010761.s009.xlsx-Epi_GEMs-V5299
Genes (41): CENPV, ZNF585B, ELMO1, TBL1X, MRPL10, ODAPH, TOR4A, APBB1, MAP3K10, PRR4, TMEM65, RLN2, PDLIM1, C2CD2L, QSOX1, ZNF669, LST1, PDK4, LYZ, SLC49A3, TTYH3, IL36RN, TNF, GARIN2, KLRB1, DIAPH2, PRKCQ, ZNF583, ZSCAN5A, PITPNC1, SLCO2A1, TMSB15B, ARHGAP11B, ABHD18, PATZ1, FAAP100, ITGA4, PIF1, SGTB, CABLES2, FAM117A

Column: pcbi.1010761.s009.xlsx-Epi_GEMs-V5300
Genes (35): CREBZF, ENPP2, POU2AF1, SLC35E2B, TLR1, RASSF4, EP400, ZNF382, BLOC1S3, ZC3H12D, GLCCI1, VIPR1, INTS6L, CDH11, NBPF11, KRT75, RPS27, PIM2, APOA1, GPBAR1, ARSB, NOMO3, ZNF785, TPSB2, ZNF266, FBN1, FAP, CLIP4, LYPD2, PLEKHO2, RGS4, SFI1, ITIH5, TRPM2, RBM34

Column: pcbi.1010761.s009.xlsx-Epi_GEMs-V5301
Genes (40): PCED1B, ZNF564, NDRG2, UBASH3B, CTSD, TMEM176A, STAG3, PGLYRP2, PPM1L, LIN7A, TSHZ3, PADI4, CEP85L, TMEM204, C5AR1, MTHFR, FCAR, NPRL3, MICA, LMCD1, ENPP4, KRT78, OLFM2, HPSE, H1-4, IL6R, KLK10, CRTAM, LYNX1, CMTM4, TCN2, EREG, EGLN3, TUBA1B, FANCA, ZNF468, PGAP6, AKT3, CTSZ, RNF14

Column: pcbi.1010761.s009.xlsx-Epi_GEMs-V5302
Genes (40): PTX3, NOD2, LRRC69, INHBA, TESC, MRPS24, PLA2G6, SERPINA1, IKZF4, SULT1C4, ITFG2, BDKRB2, CSF2RA, FCGR3A, SLC25A42, FHIT, SH2D2A, NNMT, B3GALT4, ARHGAP24, ERGIC1, DHRS9, TANGO6, NOTCH3, TFF3, TAMALIN, DMKN, NOL4L, OASL, ZNF254, EFEMP1, CLCN5, TRIM46, BATF, TSPAN7, CD5, THEMIS, GPR34, CIDEB, TREM1

Column: pcbi.1010761.s009.xlsx-Epi_GEMs-V5303
Genes (37): AP4E1, CHIT1, SIT1, RIN3, TMSB15B, DNASE1, SDC2, ACACB, TREM2, TNC, CR2, S100P, HYCC1, SOBP, ACCS, TNK2, TNFSF4, SLC10A7, RHOBTB3, XYLT2, ZBTB14, ZNF227, RAD51B, FBLN5, AKAP11, ZNF548, SLF2, DDX60, TBX1, FUOM, CYB561D1, HSDL1, BCAT1, MAP1LC3B2, SPON2, MAGT1, RNF14

Column: pcbi.1010761.s009.xlsx-Epi_GEMs-V5304
Genes (36): THEMIS, ABTB3, ZKSCAN3, ZRSR2, SMIM5, RALGPS2, KIR2DL1, DENND2C, ETV6, MT1E, MYADM, CHN1, ATP2A3, ZNF2, HMG20A, NRL, ZFP14, RAB11FIP4, TCF4, ZNF251, ENC1, DIRAS3, THBS4, ZNF324, MYBL1, ESM1, CX3CR1, SPARCL1, FTH1, EPAS1, CXCL9, PSCA, VIPR2, ERN1, ZNF700, TTC21B

Column: pcbi.1010761.s009.xlsx-Epi_GEMs-V5305
Genes (41): RAMP1, POLH, IL10, HVCN1, SLC12A6, TNFSF4, CEP128, AXL, LAMA4, B3GNT7, C12orf60, USP6, GCA, SIRPA, P4HTM, NAPEPLD, LRIG1, PXYLP1, HPGDS, VPS13B, NCOA2, KRT4, NPIPA1, CRADD, EEIG2, OPRM1, CD36, GPR183, ZNF808, TAMALIN, SAMD10, GFI1, CSF2RA, TNF, S1PR5, IGFLR1, CCL4, EZH1, TCIM, TRAT1, RASSF2

Column: pcbi.1010761.s009.xlsx-Epi_GEMs-V5306
Genes (39): FMO4, NNT, RAB12, ACTN1, CASP10, ZNF891, SAMD3, TMEM200A, SOX4, AURKB, NEK9, TUT1, DPY19L3, SLC11A1, FANCB, KRT80, LRRC25, CSTA, ACBD4, PLEK, CSF3, NEIL1, CDKN3, SLC10A7, LY9, ANKRD28, ZNF571, CCL4L2, ADAM19, ARL11, ZNF540, TRAT1, APBB1, MAP3K7CL, PPM1M, SH2D2A, SECTM1, ZBTB16, HBA2

Column: pcbi.1010761.s009.xlsx-Epi_GEMs-V5307
Genes (42): DGCR8, SCX, ODAPH, RBL1, TAMALIN, GARIN2, ZNF785, C2CD3, GZF1, GPM6B, MICAL2, WFDC2, ATP8A1, SGIP1, GREM1, HACD4, RNF43, TMEM245, NDRG1, BEX3, TRIM46, BRD1, NCOA4, AHNAK2, TCF4, OMD, ZMYM5, LRIG1, ARL17B, PECAM1, RNASEL, GTF2IRD2B, KREMEN2, SMIM22, GPA33, CCDC71L, COL12A1, ZMIZ1, ADCY7, PRKAG2, TGM1, ADAP1

Column: pcbi.1010761.s009.xlsx-Epi_GEMs-V5308
Genes (44): SERPINH1, FHOD1, KCNMA1, VCAM1, KRT80, EBI3, ZNF589, CEP126, SLC25A35, NCOA7, ZNF182, ZNF25, COL10A1, SMAD7, PDE1B, H2BC11, FSD1, ANKFY1, TOGARAM2, PDZD4, ZFP30, ZFAND4, ZSCAN12, NID1, FZD3, ERP27, CCL17, TUBA1C, ZNF329, IKZF2, WDR54, PDPN, PPP2R2B, ZNF546, CYB5R5, TNFRSF4, BTAF1, MAN2B2, RELCH, S100A2, IFIT5, NAP1L2, A2M, TP53I11

Column: pcbi.1010761.s009.xlsx-Epi_GEMs-V5309
Genes (42): DBF4B, AKT3, NXPH4, TUBA1A, H2BC11, SIGLEC10, PTGDR, CAVIN2, APOBEC3H, GPR141, EDEM1, IGF1, DEGS2, PLEK, NLRP1, BPGM, SEC31B, OTOA, SETBP1, CEMIP2, C1QB, GRK3, B3GNT7, ZC2HC1C, TRIB3, CAPN12, SESN3, IL33, SYK, MMP12, ZNF841, ACSL6, CPPED1, FBXO46, CLIC3, IRAG1, GFI1, PGD, KLK8, ATMIN, MAP3K12, CIDEB

Column: pcbi.1010761.s009.xlsx-Epi_GEMs-V5310
Genes (41): PEAR1, CD160, FCER1A, POU3F1, ZCCHC2, CYP3A5, ZNF568, ZNF668, SELL, CD5, TBC1D14, MLLT11, NFE2L3, NHERF2, ZNF875, GCSAM, CASP10, LY86, ARHGAP29, ZBTB34, PASK, CCDC50, SEC23A, KIDINS220, SEMA3C, ZSWIM9, LEF1, HLX, ZNF701, IGHMBP2, ABCA4, DSG3, TLR4, ZNF117, ZNG1B, KLRB1, DNASE1, PCSK5, RRM2B, CEMIP, F2RL3

Column: pcbi.1010761.s009.xlsx-Epi_GEMs-V5311
Genes (38): CPM, GKAP1, RPS3A, IL6R, SRGAP2B, ISLR, TNIP3, PYHIN1, GGT5, CD70, CASP2, GSPT2, DFFB, GPR35, A2M, NMUR1, CXCL5, RAB33A, FCER1G, MYL5, GTF2H2C, TRAPPC10, ACBD4, GABBR1, EIF3C, ZCCHC3, PI4KA, SMPD3, RGPD5, CATSPERG, TCFL5, ASPM, ZBTB18, LDLRAD4, KRT19, ASRGL1, FYCO1, PTGES

Column: pcbi.1010761.s009.xlsx-Epi_GEMs-V5312
Genes (38): FGD2, ZNF439, AGAP2, SLC25A45, OPRL1, STXBP6, CACNB1, RBP7, ICA1, NME8, ZNF517, ATP8B2, H2BC11, ZNF445, SPINT1, PIEZO1, PGM2L1, SEMA3C, CBFA2T3, SACM1L, ZFP82, PABPC3, GADD45G, PAN3, UBAP1L, SELL, MAOB, SRGAP2B, TUBB6, DPT, CRABP1, SLFN12, IL1A, ULK2, ACTL8, ZNF784, MSL2, IL17RB

Column: pcbi.1010761.s009.xlsx-Epi_GEMs-V5313
Genes (34): PRR7, PYGO2, FSTL1, MMS22L, TOR4A, TGM1, NSUN3, INTS1, HASPIN, ERMN, NEXN, SOBP, STARD9, C11orf21, LRRN3, SEMA7A, SH3YL1, IL7R, SLC23A2, RTKN2, LYG2, MS4A4A, SLF1, ADAM19, ZFP82, NOL4L, THBD, ENHO, TMEM176A, USP35, BDKRB2, CCR7, DIRAS3, ZSWIM8

Column: pcbi.1010761.s009.xlsx-Epi_GEMs-V5314
Genes (40): KLRC4, TTC16, ZNF502, AMPD3, TMPRSS11D, RBM43, DENND1C, FBLN2, MSC, MUC16, CD79A, CPQ, LRRC8C, ENPP2, LY6D, ZBTB26, MIS18BP1, CEP295, ANTXR2, CRABP2, SCPEP1, MUC4, ANKRD22, MAP1B, C2orf42, AXIN1, NNMT, GABBR1, CBLB, GPR65, SETBP1, ADRB2, EPB41L3, FCRL6, ZBTB39, COL5A2, C10orf95, SERPINH1, GPR171, NUAK1

Column: pcbi.1010761.s009.xlsx-Epi_GEMs-V5315
Genes (40): PPM1N, BPGM, RRAD, SLAIN1, ZNF75D, CYRIA, BAZ2B, LAT2, PRH1, VIM, IKZF2, PRSS22, RNASE7, KRT75, CD7, ZBED2, SLC1A7, BLNK, SLA2, TOX, UBXN11, ULK2, LRRC69, CMTM4, NAA40, CISH, RNF157, ZNF440, ECM2, PPP1R3F, SDC2, S100A12, BMF, RAB31, GPR18, CALCRL, ADHFE1, IL1R2, PTGS1, MAP2K6

Column: pcbi.1010761.s009.xlsx-Epi_GEMs-V5316
Genes (41): LRIG2, SLF1, LGALS9B, JAKMIP1, DCAKD, KLRF1, CMTM2, DIPK2B, SLAMF1, PLEKHB1, PILRA, CXCL6, ZNF230, COL5A3, PPM1M, SLC46A3, ST8SIA4, FAP, DAPL1, MPHOSPH9, NFAM1, KREMEN2, ZNF816, RASGRP4, PTPN22, IGF2, PPOX, SUMO4, ZNF211, FAM117B, MYL11, GNG4, FIZ1, LAIR1, KIF20B, RAPGEF2, CMTM4, ETV3, ATP7A, CDYL2, PTGS1

Column: pcbi.1010761.s009.xlsx-Epi_GEMs-V5317
Genes (39): PAPPA, SMPD3, RAMP3, TADA2B, NAA40, CCDC146, ATP8A1, SYK, ENGASE, PLAUR, DENND6B, CD1C, CA9, PLAAT2, TRIM13, ATG9B, OLFML2A, KIFC2, WDR76, TLR4, NCR3, SLC2A3, ADTRP, HNMT, CNTNAP3B, BACH2, PRKCE, ZNF776, NAP1L2, FOS, HEATR1, RNASE7, TTC13, CR2, CCDC18, GPM6B, MLKL, VAMP1, CTSV

Column: pcbi.1010761.s009.xlsx-Epi_GEMs-V5318
Genes (40): ABHD18, TMOD2, SETDB2, ZBTB32, MPP7, ZNF700, INPP5B, TBC1D25, AREG, INSIG1, CHI3L1, GNLY, NEK4, FTH1, TACC3, GNG4, CH25H, IVL, SRGAP2C, CCDC142, MCF2L2, CNOT11, IL7R, MYL11, ERMN, ZBTB21, FZD10, SLC16A4, ST8SIA1, SAMD3, MAP3K11, ALOX5AP, MORN3, ARHGAP17, IGFBP2, FBRSL1, AMZ1, NAP1L2, KLHL36, RETREG1

Column: pcbi.1010761.s009.xlsx-Epi_GEMs-V5319
Genes (41): CCND1, KLHDC1, TIGIT, ZNF487, SCGB1A1, COL6A3, RUNX1T1, PARD6A, LAT2, TPM1, TNFRSF13C, USF1, MUC1, CNNM3, MCEMP1, TSPAN4, SERPINB3, TNNC1, BTLA, MAP2K6, ZNF793, IRF5, MYC, NPEPL1, RHBDD1, TMEM120B, SEMA3B, TMPRSS2, CALCRL, STARD9, MAPK14, TGFBR3L, ANKRD28, GCH1, MAN2A2, NMB, DUSP16, FYCO1, KLHL2, GPR82, PLA2G6

Column: pcbi.1010761.s009.xlsx-Epi_GEMs-V5320
Genes (43): CXorf65, BCL2A1, TIE1, PLAC9, TMEM244, ZNF467, SYTL3, EPAS1, KIAA0040, EPB42, ACKR4, PIM2, ADAMTS9, ZNF43, USPL1, GALNT7, TMIGD2, CTSK, GZMB, ACOT4, FILIP1L, IL23A, UBE2V1, PRICKLE4, LRG1, PTBP2, SEZ6, NAALADL1, GSDMB, CCSAP, TMEM131L, IFNG, TCEANC2, PRR5, HK2, CACNA2D3, FBXW8, SPOCK2, PPM1K, RRAGD, SLC18A2, FCRL3, YPEL4

Column: pcbi.1010761.s009.xlsx-Epi_GEMs-V5321
Genes (34): RCBTB2, RBP1, LGR6, ADCY7, ABHD15, P2RY10, MRPL53, HECTD4, SPSB2, IL23A, ZNF548, ZNF350, ACKR1, ZNF14, HBA2, CD163, WWC3, SYNJ1, TBCD, PIK3R5, CPNE8, ZNF687, ZNF592, CACNA2D3, ZBTB33, VNN1, PCLAF, ABCC1, SAMD9L, MYD88, FAM167B, PIGR, SBF1, FOXP4

Column: pcbi.1010761.s009.xlsx-Epi_GEMs-V5322
Genes (38): CRTC1, ZNF80, ZBTB14, RNASE1, IRAG2, C18orf32, GIPR, CA5B, NDST2, FOS, NLRP2, CASP10, GJB2, CACNA2D4, KRT23, PLXNC1, GCNT2, USP21, ST8SIA1, CALCOCO1, ZNF383, SIT1, NTRK1, SPRR2E, PLIN2, IGSF22, PCED1B, ZCCHC24, ITIH5, GRK3, FZD3, TAPT1, NNMT, SLC2A11, GMEB2, CSRP2, SLC7A5, CEACAM6

Column: pcbi.1010761.s009.xlsx-Epi_GEMs-V5323
Genes (39): ABLIM1, GNLY, CYB5R5, IKZF3, KCNE3, ZNF362, SNTB1, SLC36A4, GZMM, SPNS2, INTS15, ATG16L2, PAFAH2, TNS2, SEMA6B, DIP2A, CXADR, TUBB2B, CD200R1, ZNF570, KRT6A, PELI1, TSGA10, KRABD2, TREM1, PAQR8, NSUN6, IGFBP5, ZNF234, LACTB, ARL17B, ADM, TRAF1, LHFPL6, POMC, CA11, ELMO1, DSTYK, NFATC1

Column: pcbi.1010761.s009.xlsx-Epi_GEMs-V5324
Genes (41): ZNF253, IFITM10, TIMP3, ATP2B1, FGF7, KANSL1, NRP1, ZAP70, KIAA0513, ZNF583, TAF4, B3GAT1, CXCL2, BLM, BBS9, ZNF708, ATP5MGL, N4BP3, CD300LB, KLHL2, APOBEC3D, KCNMA1, MMP3, CYB561D1, NEXN, TTC12, ZNF155, DUSP6, TTC9, TRAPPC9, PCOLCE, FGD3, CLU, LOXL1, BANK1, CKM, KDM3A, IGFBP6, SIRT1, SDR42E2, PLAUR

Column: pcbi.1010761.s009.xlsx-Epi_GEMs-V5325
Genes (40): TMIGD2, AVL9, TRIM66, HUS1B, S100A6, GPR55, CPEB3, ACSM3, GPR65, TFPI, RCBTB2, LAMB1, GJB6, NOTCH4, NDRG2, KLRB1, COL5A3, LGALS1, PTP4A3, CKAP2, PYROXD1, CMTR2, ACTN1, BDKRB2, PNPLA8, EDN2, CHKB, ENPP5, RARRES1, THBS4, ECHDC2, SERPINE1, HSPA1L, RAD54L2, ZBTB18, CHMP6, AOAH, FABP3, RANBP10, MYBL1

Column: pcbi.1010761.s009.xlsx-Epi_GEMs-V5326
Genes (43): GBP5, SPARC, CHST13, RBM43, HELLS, ATOSB, ERAP1, LPAR6, LRRC8C, RIC8B, BTK, TMEM116, ZNF862, EPS8, SERPINA1, PAFAH2, TTC16, PGPEP1, RBSN, PRIMPOL, FCRLB, ACACB, ANKAR, MMP11, IL23A, TXN, RAPGEF2, REL, EPB42, CD14, CCDC191, NBPF9, FRY, GPD1L, RGL4, C1R, CCDC180, PPM1M, C11orf96, CHI3L1, ZNF25, TNFRSF13B, MSC

Column: pcbi.1010761.s009.xlsx-Epi_GEMs-V5327
Genes (39): ZNF525, KANK3, MAN1A1, PRICKLE4, AGAP4, RAB33B, LETM2, CRTC1, RTKN2, ZKSCAN8, FBN1, RINL, ZNF331, METTL3, TLR4, DIRAS3, TNFSF15, NOTCH3, MAPK8IP3, ATP1A3, FKRP, SLC25A35, GAB2, MAP1A, ZBTB18, ADCY7, ZNF813, KLK11, DIAPH2, SCAF4, AGPAT3, ZC3H12D, ZNF707, MYL1, MKI67, ZNF25, IER2, SCGB1A1, BBS9

Column: pcbi.1010761.s009.xlsx-Epi_GEMs-V5328
Genes (44): SAMSN1, SLX1A, ZNF74, TRIM52, ZC3H12D, MALT1, ALDH2, IFT38, ZNF276, KPNA2, CCL19, SAMD3, DPF3, FAM8A1, BTN3A3, ADTRP, TNNI2, RCBTB1, GPAT3, B3GALT4, TREM2, ADIRF, CDH5, IRF2BP2, GJA1, MS4A4A, SLC11A1, BCAS1, DUSP22, TDP1, TBC1D31, TIMP1, RANBP6, SCML4, PLBD1, SUSD1, SCX, CSAD, TCP11L2, RAB29, ZNF83, CXCR2, CCN5, SMOX

Column: pcbi.1010761.s009.xlsx-Epi_GEMs-V5329
Genes (39): SLC24A1, HDC, CD70, FILIP1L, ARSD, FYCO1, RASA3, TCTN3, RFNG, CCND2, ARMC5, NBPF10, THBS1, ST3GAL5, DUS2, APOBEC3H, PAGE2, AOAH, CFB, THEMIS, SRPX, BATF3, ZNF586, CATSPER2, ZNF786, PDK3, ZNF776, RASSF2, ALG11, SPIB, ASAH1, CTSZ, LMBRD2, TP53I11, ZSCAN18, NOTCH4, CLEC4G, SPNS2, POLR3E

Column: pcbi.1010761.s009.xlsx-Epi_GEMs-V5330
Genes (44): CDC20, RAMP2, RETREG1, CCL4L2, NLK, SPTBN1, GADD45G, SLA, EMP1, MAN2A2, PRRX1, RASGRP1, COL6A3, DOCK10, FSCN1, ACKR3, FNDC1, VPS39, DKK3, TGM2, FOXN2, DMXL2, HEG1, OLFML2B, LRRC27, PTBP2, LCAT, BORCS5, CHIC1, ELK3, TNS2, PCED1B, KIR2DL1, GGA3, GZMK, GRB10, ENG, GZMH, MYEF2, GAS1, RAMP1, PTCH2, CLSTN3, KRABD5

Column: pcbi.1010761.s009.xlsx-Epi_GEMs-V5331
Genes (39): PLEKHG2, PDZD4, CPE, NIBAN1, PHC1, NRGN, TBC1D5, ZNF354B, KIAA0232, HSPB8, PPM1M, OSGEPL1, ZBTB2, ZNF682, BNIP3, EGR3, ARHGEF37, OGFRL1, FAABTP, EDRF1, SLX1A, NTNG2, CACNA1A, TMEM131, CRTAM, LRRC69, CLCN5, CKM, FHIT, GRHL1, TBL1X, LMTK1, ZNF8, RGS1, TNFSF10, ARL17B, TPD52, FMNL3, RASA4

Column: pcbi.1010761.s009.xlsx-Epi_GEMs-V5332
Genes (42): IL1A, IGFBP6, ATP2A3, PCDH9, ITPKB, TXK, MS4A2, ZNF333, MBOAT1, TMLHE, CXorf65, NOXA1, SPRR2F, LYSMD3, TMEM267, RAP1GAP2, EXD3, ZNF362, SEC24A, CSTA, GPRASP1, ZNF275, RRAGD, IGFBP4, MOAP1, ADAMTS9, SGK3, S100P, SPATA6, POC1B, TARBP1, ARHGEF11, PYHIN1, ST3GAL2, RMDN2, LIF, SERPINF1, ZNF26, PPP1R12B, TPK1, PDP2, U2AF1

Column: pcbi.1010761.s009.xlsx-Epi_GEMs-V5333
Genes (38): SEMA3A, RGS9, EML3, ZNF784, CSF2RB, ZNF844, GASK1B, IFI44L, C19orf38, ALDH3B1, PDP2, MATN3, ZG16B, PKIB, ITGAM, RHOU, MCF2L2, S100P, POLL, ZNF487, AIF1, CD38, PIBF1, TLR1, CYGB, ZBTB32, ZKSCAN8, GCC1, FGFBP3, CLIC3, MIGA1, SLC49A3, BTG2, OSBPL7, ZNF100, ZNF107, MMP13, MMP17

Column: pcbi.1010761.s009.xlsx-Epi_GEMs-V5334
Genes (43): BCKDHA, ZNF528, TPK1, ST3GAL6, GBP1, LRRC37A2, ATP1A3, GZMB, SLA2, ZNF569, PRDM1, AP1S2, ZBTB18, ADGRE2, RAPGEF3, LRG1, GCHFR, ST6GALNAC3, FBLN1, DEFB4A, TMEM86B, ZNF571, TPM2, TCEANC, SRGN, LPAR2, CD8A, GAB1, PCNX4, RECK, EDNRB, MNDA, COX7A1, CD79B, CCDC152, XYLT2, STARD9, FBXO33, CD6, CD14, PLAAT2, NRL, ABHD10

Column: pcbi.1010761.s009.xlsx-Epi_GEMs-V5335
Genes (39): CD8A, ZNF862, TMEM71, ASAH1, MXI1, MBNL3, TMPRSS11D, PNPLA8, CXCL6, NRL, P2RY10, HSH2D, PTPRJ, PROX1, GALNT1, RNF122, PGGHG, PROB1, SLC25A35, FBF1, ADAT2, PNMA5, LRCH3, CUL9, PAK1, UBAP1L, S100A8, PHACTR1, AZGP1, OSCAR, RIGI, COL14A1, NPIPB5, GSN, GPRC5A, ZRANB1, MEOX1, HEMK1, LRCOL1
